Source: Rummagene, which extracts columns of genes from supplementary tables. Genes are given as human symbols even where the study used another organism, and not in the table's order.

Genes (2002): A1BG, A2M, AARS1, ABCA5, ABCC11, ABCC4, ABCC5, ABCC6, ABCD2, ABCG1, ABCG2, ABHD14B, ABHD17C, ABHD2, ABI3, ABLIM1, ABLIM3, ABTB3, ACACA, ACACB, ACAN, ACAP1, ACAT2, ACCS, ACE, ACER2, ACHE, ACKR3, ACKR4, ACLY, ACOT11, ACOT7, ACP3, ACP6, ACSL4, ACSL5, ACSM1, ACSM3, ACSM5, ACTA2, ACTN2, ACVR1C, ACVRL1, ADA2, ADAM11, ADAM19, ADAM9, ADAMTS14, ADAMTS15, ADAMTS2, ADAMTS4, ADARB1, ADCY1, ADCY4, ADD2, ADGRA2, ADGRD1, ADGRE2, ADGRE3, ADGRG5, ADI1, ADIRF, ADM2, ADORA2A, ADORA2B, AFAP1L1, AFAP1L2, AFF1, AFF2, AFG2B, AGA, AGFG2, AGPAT2, AGPAT4, AHCYL2, AHRR, AJUBA, AK2, AK5, AK8, AKAP13, AKAP5, AKAP6, AKT3, AKTIP, ALDH1A1, ALDH1A2, ALDH1L2, ALDH2, ALDH3A1, ALDH4A1, ALDH9A1, ALDOC, ALOX15, ALOX15B, ALOX5, ALOX5AP, ALPK1, ALPL, AMOT, AMOTL1, AMOTL2, AMPD2, AMPH, AMT, AMY2B, AMZ1, ANGPTL4, ANK2, ANKFY1, ANKMY1, ANKRD2, ANKRD22, ANKRD24, ANKRD28, ANKRD29, ANKRD35, ANPEP, ANXA1, ANXA8, ANXA8L1, AOC2, AOC3, AP1AR, AP1B1, APIP, APOBEC3A, APOBEC3D, APOBEC3H, APOC1, APOC2, APOE, APOL2, APOL3, APOL4, APOLD1, AQP3, AQP9, AREG, ARG2, ARHGAP18, ARHGAP20, ARHGAP26, ARHGAP31, ARHGAP32, ARHGAP9, ARHGEF28, ARHGEF3, ARHGEF35, ARHGEF38, ARHGEF39, ARHGEF5, ARID3B, ARL4C, ARMC9, ARMCX1, ARMCX2, ARMH1, ARNT2, ARPC4-TTLL3, ARRDC3, ARRDC4, ARRDC5, ART4, AS3MT, ASAP2, ASAP3, ASB9, ASCL2, ASGR2, ASNS, ASPHD2, ATF3, ATF4, ATG16L2, ATOH8, ATP10A, ATP11A, ATP13A3, ATP2A2, ATP2A3, AUTS2, AXL, B3GALNT1, B4GALT6, BACE2, BAHCC1, BATF, BBC3, BBS12, BCAM, BCAS3, BCAT1, BCL11A, BCL2A1, BCL2L14, BCO2, BDH1, BEAN1, BEGAIN, BET1, BHLHE41, BIN1, BLM, BLZF1, BMERB1, BMP1, BMP10, BMP6, BMPR2, BOC, BOP1, BRME1, BSPRY, BST2, BTN3A1, BTN3A2, BTN3A3, BZW2, C11orf21, C11orf96, C12orf57, C12orf75, C16orf46, C16orf86, C17orf58, C19orf12, C1GALT1, C1QTNF3, C1S, C1orf115, C1orf122, C1orf162, C1orf216, C1orf53, C21orf91, C2CD4A, C2CD4B, C4A, C4B, C4B_2, C5orf63, CA11, CA13, CABLES1, CACHD1, CACNA1F, CACNA1G, CADM1, CADM4, CALCOCO2, CALD1, CALR, CAMK1D, CAMK2D, CAMK4, CAND2, CARMIL1, CARMIL2, CARMIL3, CARS1, CASK, CASKIN2, CASP3, CASP5, CASS4, CASZ1, CATIP, CATSPER1, CATSPERE, CAV1, CAVIN2, CAVIN3, CBLN3, CBR1, CBS, CBX7, CCDC102A, CCDC122, CCDC149, CCDC154, CCDC69, CCDC85A, CCDC85C, CCDC88B, CCDC88C, CCL13, CCL17, CCL18, CCL19, CCL2, CCL22, CCL23, CCL26, CCL3, CCL4, CCL4L1, CCL4L2, CCL5, CCL7, CCL8, CCM2L, CCND1, CCND2, CCNE2, CCPG1, CCR6, CCR7, CCT3, CCT6B, CD14, CD163, CD163L1, CD180, CD1B, CD1D, CD200, CD200R1, CD209, CD300C, CD300E, CD300LB, CD33, CD36, CD52, CD59, CD70, CD72, CD79B, CD84, CD9, CD93, CDA, CDC14B, CDC25A, CDC42BPG, CDC42EP4, CDCP1, CDH2, CDH23, CDK14, CDKN1C, CDKN2A, CDKN2B, CDKN2D, CDS1, CDYL2, CEACAM21, CEACAM3, CEACAM4, CEBPA, CEBPE, CEBPG, CELF6, CELSR2, CEMIP, CENPI, CEP120, CEP15, CEP55, CERCAM, CES1, CFAP20DC, CFAP58, CFAP91, CFB, CFD, CFH, CFI, CGN, CGNL1, CH25H, CHAC1, CHCHD7, CHDH, CHN2, CHRFAM7A, CHRM4, CHRNA1, CHRNA6, CHST15, CIB2, CIBAR1, CIDEB, CISH, CKB, CKM, CKMT1B, CLCN4, CLCN7, CLDN19, CLDN7, CLEC10A, CLEC11A, CLEC12A, CLEC12B, CLEC19A, CLEC1A, CLEC2B, CLEC4A, CLEC4D, CLEC4E, CLEC4G, CLEC4M, CLEC5A, CLEC6A, CLEC7A, CLGN, CLIC6, CLU, CNIH3, CNKSR1, CNOT12, CNRIP1, CNTNAP1, COBL, COBLL1, COCH, COL16A1, COL1A1, COL4A1, COL5A3, COL6A1, COL6A2, COL9A2, COLQ, COMMD6, COMT, COQ8A, COXFA4L2, CP, CPAP, CPD, CPE, CPEB2, CPEB3, CPVL, CPXM1, CR1, CR2, CRABP1, CRABP2, CRACDL, CREB3L4, CREG2, CRIM1, CRISPLD1, CRISPLD2, CRTAM, CSF1R, CSF3, CSRNP1, CST3, CST7, CSTA, CSTB, CTAGE8, CTLA4, CTNNAL1, CTNS, CTSB, CTSC, CTSF, CTSK, CTSL, CTTNBP2, CXCL10, CXCL11, CXCL13, CXCL3, CXCL6, CXCL9, CXCR2, CXCR3, CXCR4, CXXC5, CYB561A3, CYBB, CYP19A1, CYP1B1, CYP27A1, CYP2S1, CYP3A7, CYP3A7-CYP3A51P, CYP51A1, CYP7B1, CYSLTR1, CYSLTR2, CYTL1, DAAM2, DACT1, DAPK2, DBP, DCANP1, DCSTAMP, DCUN1D3, DDAH1, DDB2, DDIT3, DEFB1, DEGS2, DENND2C, DENND6B, DEPTOR, DGAT2, DGCR6, DGKI, DHCR24, DHCR7, DHRS11, DHRS9, DHTKD1, DIAPH1, DIP2C, DLEU7, DLGAP2, DMWD, DNAAF1, DNAH7, DNAI3, DNAJB11, DNAJB9, DNAJC25, DNAJC5B, DNASE1L3, DNASE2B, DNMT1, DNMT3B, DOCK9, DOK5, DOP1A, DPCD, DPP4, DPYSL2, DRAXIN, DRC7, DRGX, DSCAML1, DTD2, DTNA, DTX1, DUOX1, DUSP10, DUSP2, DUSP7, DYNLT2B, DYSF, E2F7, EBF4, EBP, EBPL, ECHDC3, ECM1, EDIL3, EDN1, EEA1, EEIG1, EFEMP2, EFNA1, EFNB2, EGFL7, EGLN3, EHF, EIF2AK2, EIF4EBP1, EIF4EBP3, ELF3, ELOVL3, ELOVL5, ELOVL6, ELOVL7, EMILIN1, ENO3, ENPP2, ENPP5, ENTPD1, EOGT, EPB41L2, EPB41L4A, EPHA1, EPHB2, EPHB6, EPHX2, EPHX3, EPOP, EPS8L1, EPS8L2, ERFE, ERG28, ERI1, ERLIN1, ERP27, ESPNL, ETS1, ETS2, ETV7, EVA1C, EVI2B, EVL, EXD1, EXOC3L4, EXPH5, EXT1, EYA2, EYA4, F13A1, F2RL2, F5, F8, FAAH, FABP3, FABP4, FADS1, FADS2, FAHD2B, FAM107B, FAM110B, FAM117B, FAM120C, FAM124A, FAM131B, FAM13A, FAM167A, FAM20A, FAM216A, FAM220A, FAM227B, FAM241A, FAM53B, FAM78B, FANCE, FAP, FAR2, FARP1, FAS, FASN, FAXDC2, FBLN5, FBN1, FBXL4, FBXW10B, FCAMR, FCAR, FCER2, FCGBP, FCGR1A, FCGR2A, FCGR2B, FCGR2C, FCGR3A, FCGRT, FCHO1, FCHO2, FCN1, FCRL6, FCRLA, FCRLB, FDFT1, FDPS, FERMT2, FEZ1, FFAR3, FGD4, FGF11, FGF2, FGL2, FHIT, FHOD3, FJX1, FKBP1A, FKBP5, FLNB, FLRT1, FLT1, FLT3, FLT4, FMO5, FN1, FNDC3B, FOLR2, FOLR3, FOS, FOSB, FOSL2, FOXD4L5, FOXM1, FOXQ1, FRAT1, FRMD3, FRMD4A, FRMD6, FRY, FSBP, FSD1, FSD1L, FST, FSTL3, FUCA1, FUT7, FXYD6, FYN, FZD1, FZD2, FZD4, FZD5, FZD6, G0S2, G6PD, GADD45A, GAL, GALNT12, GALNT14, GALNT18, GALNT3, GAPT, GAREM1, GAREM2, GAS2L3, GAS6, GASK1A, GATM, GBP1, GBP2, GBP3, GBP4, GBP5, GBP6, GBP7, GCA, GCH1, GCHFR, GCNT2, GCNT3, GCOM1, GCSAM, GCSH, GDAP1, GDF15, GDF9, GDPD5, GEM, GFI1, GFOD1, GGH, GGN, GGT1, GGT5, GGTA1, GHRL, GIMAP7, GINS2, GINS4, GJA4, GK5, GLDN, GLP2R, GLT1D1, GNAL, GNG10, GNG11, GNG12, GNGT2, GOLM1, GPA33, GPATCH4, GPC5, GPM6B, GPNMB, GPR12, GPR141, GPR155, GPR157, GPR162, GPR173, GPR180, GPR183, GPR27, GPR68, GPRIN1, GPRIN3, GPT2, GPX8, GRAMD1C, GRB10, GREM1, GRIK4, GRIN1, GRIN3A, GRK5, GRPEL2, GSTA4, GSTK1, GSTO2, GUCA1A, GUCY1A1, GUCY1A2, GUCY1B1, GUCY2F, GUSB, GYPC, GZF1, H2BC11, H2BC9, H3C7, H4C6, HABP4, HACD1, HAMP, HAP1, HAPLN3, HBEGF, HCAR2, HCAR3, HCN3, HCRTR1, HCST, HDAC11, HDAC2, HDAC5, HDAC9, HDDC3, HEBP1, HEBP2, HECTD2, HELZ2, HERC5, HERC6, HERPUD1, HES1, HES4, HES6, HEXIM2, HGF, HHEX, HHIPL1, HIF1A, HIPK2, HIRA, HK2, HK3, HLA-DMB, HLA-DOA, HLA-DOB, HMGA1, HMGB3, HMGCR, HMGCS1, HMSD, HOMER2, HPCAL1, HPGD, HPGDS, HR, HRH1, HRH2, HS3ST1, HS3ST2, HSBP1L1, HSD11B1, HSP90AB1, HSP90B1, HSPA1A, HSPA5, HSPA6, HSPB1, HSPBAP1, HSPG2, HSPH1, HTRA3, HVCN1, ICAM2, ICAM3, ICOS, ID1, ID3, IDI1, IDO1, IDO2, IER5L, IFI27, IFI27L1, IFI44, IFI44L, IFI6, IFIT1, IFIT2, IFITM10, IFITM2, IFITM3, IFNK, IFRD1, IGF1, IGFBP2, IGFBP3, IGFBP6, IGFBP7, IGSF22, IL10, IL12B, IL15, IL17RB, IL18, IL1R2, IL1RN, IL21R, IL23A, IL27, IL27RA, IL31RA, IL3RA, IL6, IL7R, IMPA2, INPP1, INPP4A, INPP5F, INPP5J, INSIG1, INSM1, INSR, INSYN2A, IP6K3, IPO4, IRAG1, IRAG2, IRAK3, IRF1, IRF8, ISG15, ISL2, ISOC1, ITGA1, ITGA10, ITGA3, ITGA7, ITGAL, ITGAM, ITGAX, ITGB3, ITGB7, ITIH1, ITK, ITPKA, ITPKB, ITPR1, ITPR3, ITPRIP, ITSN1, JAML, JCAD, JDP2, JMY, JPH4, JUNB, JUP, KANK1, KBTBD11, KCNB1, KCNC3, KCNJ15, KCNK15, KCNK5, KCNK6, KCNMB1, KCNQ3, KCTD17, KCTD4, KHK, KIAA0513, KIAA0825, KIAA1210, KIAA1671, KIF17, KIF23, KIF5C, KIFC3, KIR2DL4, KIRREL2, KITLG, KL, KLF2, KLF4, KLF5, KLHDC7B, KLHDC8B, KLHDC9, KLHL3, KLHL6, KNSTRN, KPNA2, KRT10, KRT16, KRT7, KSR1, LAIR1, LAIR2, LAMA3, LAMB1, LAMP5, LAT, LBH, LBP, LCT, LCTL, LDHA, LDLR, LDLRAD3, LDLRAD4, LFNG, LGALS9, LGMN, LGR4, LHFPL1, LHFPL6, LHX6, LILRA3, LILRA5, LILRB1, LILRB2, LIMK2, LINGO3, LIPA, LIPT2, LMNB1, LMNTD2, LMO2, LMO4, LMTK2, LNX1, LOC728392, LOC728743, LOX, LOXL2, LPAR3, LPCAT2, LPGAT1, LPL, LPXN, LRMDA, LRP1, LRP11, LRP12, LRP5, LRP6, LRRC20, LRRC32, LRRC61, LRRC75B, LRRC8C, LRRC9, LRRCC1, LRRK2, LSM6, LSP1, LST1, LTA, LTB, LTBP2, LTK, LUM, LXN, LY6E, LY75-CD302, LYL1, LYPD3, LYPD5, LYPLAL1, LYRM9, LZTS3, MACROH2A2, MAFB, MAMDC4, MAN1C1, MAN2A1, MANF, MAOA, MAP1A, MAP2K5, MAP2K6, MAP3K7CL, MAP4K1, MAP4K5, MAPK12, MAPRE2, MARCHF1, MARCHF2, MARCKSL1, MARCO, MARVELD2, MASTL, MAT2A, MATN2, MBL2, MBOAT1, MCC, MCF2L2, MCM2, MCOLN1, MCOLN3, MCUB, ME1, ME3, MED25, MEF2C, MEFV, MEGF6, MEGF9, MEI1, MEP1A, MET, METRNL, METTL1, METTL9, MEX3B, MGAM, MGAT4A, MGAT5, MGST1, MIA, MICAL1, MICAL2, MID2, MIS18BP1, MKI67, MKS1, MKX, MLLT11, MLLT3, MMAB, MMD, MME, MMP1, MMP10, MMP12, MMP15, MMP25, MMP3, MMP7, MMP8, MNDA, MOB3B, MORC4, MPO, MPP3, MPP7, MPPE1, MPZ, MRC1, MRC2, MRPS6, MS4A4A, MS4A6A, MS4A6E, MSC, MSMO1, MSN, MSR1, MST1R, MTCL1, MTFR2, MTHFS, MTMR11, MTMR8, MTSS1, MTTP, MUC12, MUC17, MVD, MVK, MX1, MX2, MXI1, MYADM, MYBPC2, MYC, MYCBPAP, MYCL, MYEOV, MYL9, MYLIP, MYLK, MYLK3, MYO10, MYO15A, MYO19, MYO1A, MYO7A, MYO7B, MYORG, N4BP1, N4BP3, NAALADL1, NABP1, NAIP, NAPSA, NAT8, NBPF4, NCAPH, NCF1, NCOA3, NCOR2, NCS1, NDP, NDRG2, NDUFC2-KCTD14, NEB, NEDD9, NEK10, NEMP1, NEURL3, NEXN, NFAM1, NFATC2, NFE2L1, NFIL3, NFIX, NHSL1, NHSL2, NINJ2, NIPAL3, NKD1, NLGN2, NLN, NLRC4, NLRP1, NME1, NOD2, NOL6, NOXA1, NPHP1, NR1D1, NR1D2, NR4A2, NR4A3, NR6A1, NRARP, NRG2, NRP1, NRXN2, NSDHL, NT5C3A, NT5C3B, NT5M, NTN1, NUCB2, NXPH3, NYNRIN, OAF, OAS2, OAS3, OASL, OCIAD2, OCLN, ODAPH, OGA, OLFML2B, OPN3, OPRL1, OPTN, OR52K2, ORM2, OSBP2, OSBPL1A, OSMR, OSR2, OTOA, OTOF, OTUD7B, OXCT2, OXTR, P2RX7, P2RY1, P2RY10, P2RY12, P2RY13, P2RY14, P2RY2, P2RY8, PABIR2, PADI2, PAG1, PAK1, PALLD, PALM2AKAP2, PANK1, PAPLN, PAPSS2, PARD3B, PARD6B, PARM1, PARP3, PATJ, PATL2, PAX5, PBX1, PCBP4, PCDH12, PCDHGB5, PCK2, PCNX2, PCOLCE2, PCP2, PCSK5, PDCD1, PDCD1LG2, PDE1B, PDE2A, PDE4B, PDE4D, PDE6H, PDE7A, PDE8A, PDGFA, PDGFC, PDGFRA, PDGFRB, PDGFRL, PDHX, PDIA4, PDK4, PDLIM4, PDLIM7, PDPN, PDSS1, PDZD4, PDZD7, PECR, PELI2, PER2, PERP, PFKFB4, PFN2, PHGDH, PHKA1, PHLDA3, PHLDB3, PHLPP1, PI3, PI4K2B, PID1, PIERCE2, PIF1, PIGW, PIGZ, PIK3IP1, PIK3R3, PIPOX, PITRM1, PKD2, PKIG, PLA1A, PLA2G2D, PLA2G4A, PLAAT3, PLAAT4, PLAC8, PLAU, PLAUR, PLB1, PLBD2, PLCB4, PLCH1, PLCL1, PLCL2, PLD4, PLEKHA5, PLEKHA6, PLEKHA7, PLEKHF1, PLEKHG1, PLEKHG3, PLLP, PLOD1, PLPP1, PLPP7, PLXDC1, PLXNA1, PLXNA2, PLXNA4, PLXND1, PMAIP1, PMEPA1, PMP22, PNPLA1, PNPLA3, PNPLA6, PNPT1, POLB, POLD4, POLE2, POLR1G, POLR2A, POMT2, POP1, POU3F2, PPARG, PPBP, PPFIBP1, PPFIBP2, PPIP5K1, PPM1K, PPM1L, PPP1R14A, PPP1R14C, PPP1R17, PPP1R3B, PPP2R3B, PPRC1, PRAG1, PRAME, PRCD, PRCP, PRDM8, PRF1, PRG2, PRICKLE4, PRKAR2B, PRKCA, PRKCB, PRKCH, PRMT2IP, PROB1, PROK2, PROSER2, PRPF40B, PRR16, PRSS23, PRSS27, PRSS35, PRX, PSAT1, PSIP1, PSTPIP1, PTCRA, PTGER4, PTGES, PTGS2, PTHLH, PTK6, PTP4A1, PTPN13, PTPN20, PTPRE, PTPRN2, PTPRU, PTTG1, PTX3, PUS7, PXYLP1, PYCARD, QPCT, QPRT, QSOX1, RAB11FIP1, RAB27A, RAB29, RAB31, RAB33A, RAB39A, RAB39B, RAB3A, RAB3D, RAB42, RAB8A, RABEPK, RAD51, RAD51D, RAD54B, RADX, RAG1, RAI14, RALA, RALGPS1, RAMP1, RAP1GAP2, RAPGEF5, RARG, RARRES1, RASAL3, RASGEF1A, RASGRP2, RASGRP3, RASGRP4, RASL10B, RASSF4, RBKS, RBPJ, RCAN2, RCSD1, RELL2, REPS2, RET, RETREG1, RFLNB, RFX1, RGL1, RGS1, RGS11, RGS16, RGS2, RGS3, RGS5, RGS9, RHEBL1, RHOH, RHOU, RHPN1, RIC1, RIGI, RILPL2, RIMS4, RIN1, RIN2, RIN3, RINL, RIPOR1, RIPOR2, RMI2, RNASE1, RNASE2, RNASEH2B, RNF103-CHMP3, RNF144A, RNF149, RNF150, RNF175, RNF212, RNF24, RNF5, ROBO3, ROR2, RORB, RPL39L, RPLP1, RPS6KA2, RPS6KA5, RRBP1, RSPO3, RSU1, RTCB, RUBCNL, RUMY1, S100A13, S100A2, S100A4, S100A6, S100A9, S100B, S100P, S1PR1, S1PR4, SAMD10, SAMD4A, SAMD9, SBSN, SCARA3, SCARB1, SCARF1, SCART1, SCCPDH, SCD, SCG5, SCIMP, SCIN, SCMH1, SCN1B, SCN3B, SDC2, SDCBP2, SDF2L1, SDF4, SDHD, SDR42E1, SELL, SEMA3C, SEMA4B, SEMA6B, SEPHS1, SEPTIN3, SEPTIN4, SERINC4, SERPINB10, SERPINB4, SERPINB7, SERPINB9, SERPINE1, SERPINE2, SERPINF2, SERPINI1, SESN2, SESN3, SEZ6L, SEZ6L2, SFRP4, SFXN5, SGCB, SGMS2, SGPL1, SGPP1, SH2D3C, SH3BP4, SH3BP5, SH3PXD2B, SH3TC1, SHCBP1, SHFL, SHISA4, SHMT2, SHOX2, SHPK, SIGLEC1, SIGLEC11, SIGLEC5, SIGLEC8, SIK1, SIPA1L1, SIRAL2, SIRPD, SIRT5, SIX5, SLA, SLAMF1, SLAMF6, SLAMF7, SLAMF8, SLAMF9, SLC11A1, SLC11A2, SLC12A3, SLC16A10, SLC16A7, SLC16A9, SLC18B1, SLC19A1, SLC1A4, SLC1A5, SLC20A1, SLC22A15, SLC22A16, SLC22A31, SLC24A4, SLC25A12, SLC25A29, SLC25A37, SLC25A47, SLC25A48, SLC26A5, SLC26A6, SLC26A9, SLC27A2, SLC2A13, SLC2A4, SLC2A5, SLC2A9, SLC35A1, SLC35H1, SLC38A2, SLC38A5, SLC38A6, SLC45A4, SLC4A5, SLC4A7, SLC5A3, SLC5A5, SLC6A12, SLC6A9, SLC7A1, SLC7A5, SLC7A8, SLC8A1, SLC8A3, SLC9A7, SLC9A9, SLC9B1, SLCO2B1, SLCO4A1, SLCO4C1, SLFN12L, SLFN13, SLIT1, SLITRK4, SMAD3, SMAD6, SMARCA1, SMARCD3, SMCO4, SMIM14, SMPDL3A, SMTNL2, SMURF2, SNCA, SNTB1, SNX18, SNX21, SOAT1, SOCS3, SORBS3, SORL1, SOWAHC, SOWAHD, SOX30, SOX4, SP4, SPACA9, SPARC, SPATA12, SPATA18, SPATA24, SPEF2, SPIB, SPINT2, SPOCD1, SPON2, SPP1, SPRED1, SPRY4, SPSB2, SPTA1, SPTB, SPTBN1, SPTBN2, SPTBN5, SPTLC3, SQLE, SRD5A1, SREBF2, SRGN, SRPX, SRRT, SSB, SSBP2, SSC4D, SSPN, ST3GAL2, ST3GAL6, ST6GALNAC2, ST6GALNAC3, ST8SIA4, ST8SIA6, STAB1, STAMBPL1, STAP2, STARD10, STARD13, STARD8, STAT4, STEAP1B, STING1, STK33, STK38L, STMN3, STPG1, STUM, STX10, STX11, STX1B, STX6, SUCNR1, SULT1C2, SUMO4, SUOX, SUSD3, SYCP2, SYDE2, SYNC, SYNGR1, SYNGR3, SYNJ1, SYNJ2BP-COX16, SYNPO, SYNPO2, SYT1, SYT17, SYT6, SYTL1, SYTL3, TAC3, TANC1, TBKBP1, TBL1X, TBX21, TCEA3, TCF19, TCF7L2, TCP11L2, TDRKH, TENT5A, TES, TESK2, TFRC, TGFA, TGFB2, TGFBI, TGFBR2, TGM2, THAP10, THBD, THBS3, THNSL2, THRA, TIAM1, TIE1, TIFA, TIFAB, TIGD2, TIMP1, TIMP3, TINF2, TIPE3, TJP3, TLCD3A, TLE6, TLN2, TLR2, TLR3, TLR4, TM6SF1, TMCC2, TMCC3, TMEM106A, TMEM114, TMEM119, TMEM121B, TMEM131L, TMEM138, TMEM139, TMEM140, TMEM144, TMEM154, TMEM158, TMEM163, TMEM169, TMEM216, TMEM236, TMEM25, TMEM26, TMEM273, TMEM38B, TMEM79, TMEM8B, TMEM97, TMOD1, TMT1A, TNC, TNF, TNFAIP2, TNFRSF4, TNFRSF6B, TNFSF15, TNFSF4, TNIK, TNN, TNNI2, TOMM5, TOMM6, TOR1B, TP53BP2, TP53INP2, TPBGL, TPM2, TPP1, TPSAB1, TREM2, TRIB1, TRIB3, TRIM14, TRIM16, TRIM2, TRIM39-RPP21, TRIM46, TRIM47, TRIM5, TRIM58, TRIM69, TRNP1, TRPA1, TRPC1, TRPC5OS, TSC22D1, TSC22D3, TSLIG3A, TSPAN13, TSPAN7, TSPAN9, TSTD1, TTC39C, TTC7A, TTC7B, TTC9, TTLL1, TTLL3, TTLL5, TUBA1A, TUBA1B, TUBA4A, TUBA8, TUBAL3, TUBB3, TUBE1, TULP3, TWSG1, TXNDC5, TXNIP, UBASH3B, UBD, UBE2E2, UBE2J1, UCHL1, UCP2, UGCG, UGP2, ULBP1, UNC5B, UPB1, UPK3A, USB1, USP18, USP2, UST, VAMP5, VANGL1, VARS1, VASH2, VASN, VCAN, VDR, VEGFC, VPS9D1, VSIG10L, VSIG4, VSIR, VTN, VWA1, VWA3B, VWA5A, VWA8, VWCE, WARS1, WASF1, WBP1, WDR31, WDR49, WDR54, WEE1, WFDC2, WLS, WNK2, WNT5B, WWC1, WWTR1, XIRP1, XKR6, XKR8, XPOT, XXYLT1, XYLT1, YPEL3, YPEL4, ZBED1, ZBED8, ZBP1, ZC3H8, ZC3HAV1L, ZCCHC24, ZDBF2, ZDHHC23, ZDHHC4, ZEB1, ZFAND4, ZFP36, ZFP64, ZFP90, ZFP92, ZFPM1, ZFTA, ZFYVE9, ZGLP1, ZIK1, ZMYND15, ZNF280B, ZNF311, ZNF331, ZNF334, ZNF385C, ZNF396, ZNF429, ZNF436, ZNF462, ZNF501, ZNF507, ZNF572, ZNF608, ZNF610, ZNF620, ZNF697, ZNF716, ZNF835, ZP3, ZSCAN18, ZSWIM5, ZSWIM7, ZWILCH
Column: pone.0208602.s002.txt--Unnamed_0
Caption: genes interrogated in RNA-Seq, 2,200 genes met these criteria (Fig 4B, red data points, **S2 Table**)  Top differentially expressed genes from RNA-Seq dataset.These genes were selected based on the following criteria: adjusted p-value < 0.05 and |log2FC(M1/M2)| > 1.0. Genes are sorted based on decreasing log2(fold change(M1/M2)).(TXT)  Click here for additional data file

Paper: PMC6286176
